Gene lists read by software from the paper's tables and supplementary files (Rummagene). Names were converted to human gene symbols, whatever the organism studied; row order is not kept.

Genes (5): ALKBH5, FTO, ACTB, METTL3, CYP8B1
Column: ADVS-12-2412865-s001.docx-0-Antibodies

Paper: PMC11948036
